Source: Rummagene, which extracts columns of genes from supplementary tables. Genes are given as human symbols even where the study used another organism, and not in the table's order.

Genes (15): NAA40, CHST8, TERT, CORO7, PKP1, NPY4R, SIRAL2, ZFYVE9, TRPC3, DRD5, REM1, FOXD1, ESPNL, CELSR1, CEBPE
Column: 12868_2015_Article_151.nxml--Unnamed_0
Caption: For the purpose of the current analysis, a subsample of **2**  Top 15 differently methylated sites in weight category and the STK33 rs4929949 polymorphism; STK33 categoryREM1TERTDRD5TRPC3FOXD1ESPNLZFYVE9NPY4RPKP1FAM118ACEBPECORO7CHST8NAA40CELSR1

Paper: PMC4364644
